Paper: PMC13816226
Source: Rummagene, which extracts columns of genes from supplementary tables. Genes are given as human symbols even where the study used another organism, and not in the table's order.

Column: NIHMS2218591-supplement-1.docx-4-Protein; NIHMS2218591-supplement-1.docx-7-Protein; NIHMS2218591-supplement-1.docx-8-Protein
Genes (56): CCL11, DNER, TNFSF10, GDNF, ADA, SLAMF1, SULT1A1, TSLP, CD244, TNFRSF9, ARTN, IL7, IL6, NRTN, CXCL10, TNF, IL2, IL18, LTA, CD6, OSM, CCL28, STAMBP, CXCL1, TNFSF12, IL10, CCL20, IL13, CXCL8, CDCP1, CXCL9, IL33, CST5, CXCL11, CD8A, IL5, CXCL6, CCL3, CX3CL1, CCL4, CCL19, AXIN1, IL4, CCL25, LIF, HGF, KITLG, CD5, CXCL5, TNFSF11, SIRT2, CCL23, TNFSF14, TNFRSF11B, CD40, VEGFA

Column: NIHMS2218591-supplement-1.docx-5-Financial_burden_x_heart_disease_interaction; NIHMS2218591-supplement-1.docx-6-Financial_burden
Genes (9): SULT1A1, CXCL8, CXCL5, SIRT2, AXIN1, OSM, STAMBP, TNFSF14, CXCL6

Column: NIHMS2218591-supplement-1.docx-9-Discrimination_x_heart_disease_interaction; NIHMS2218591-supplement-1.docx-11-Discrimination
Genes (18): CCL25, CD274, CD40, IL10RB, SIRT2, KITLG, SULT1A1, HGF, AXIN1, CXCL1, VEGFA, IL7, FGF19, CXCL8, STAMBP, CXCL5, MMP10, CXCL9

Column: NIHMS2218591-supplement-1.docx-10-Unfair_treatment_x_heart_disease_interaction
Genes (12): AXIN1, VEGFA, IL7, CXCL8, CXCL5, CD40, MMP10, CCL25, CD274, HGF, CXCL1, SULT1A1
